Paper: PMC13713021
Source: Rummagene, which extracts columns of genes from supplementary tables. Genes are given as human symbols even where the study used another organism, and not in the table's order.

Column: Table1.xlsx-Contents-Supplementary_Tables
Genes (19): RPS26, RPS17, RPS21, RPS20, RPS24, RPS29, RPS19, RPS5, PSMD1, RPS25, HTR1E, RPS23, RPS13, RPS27, RPS15, RPS16, FAU, RPS28, RPS18

Column: Table1.xlsx-S1_Colocalisation_all_genes-Gene; Table1.xlsx-S1_Colocalisation_all_genes-Ensembl_ID
Genes (24): CACNA2D2, PTPRK, CDK5RAP3, CHRM3, TAFA5, KCNIP2, SUGCT, AP3D1, KCNN2, SCN1A, POU3F3, RMI1, TMPRSS15, PCDH7, RYR2, BCL11A, SPOCK1, GLS, RBFOX1, RORB, ARHGEF15, STAC, GRIK1, SCN8A

Column: Table1.xlsx-S4_Instruments-Gene; Table1.xlsx-S4_Instruments-Ensembl_ID; Table1.xlsx-S5_panel_eGene_matrix-Gene; Table1.xlsx-S6_F_statistic_provenance-Gene; Table1.xlsx-S9_Steiger-Gene; and 1 more
Genes (18): CDK5RAP3, RORB, GRIK1, POU3F3, GLS, SCN8A, SCN1A, RYR2, RMI1, RBFOX1, KCNN2, KCNIP2, BCL11A, PTPRK, PCDH7, CACNA2D2, AP3D1, SUGCT

Column: Table1.xlsx-S11_regional_allgene_coloc-Gene
Genes (5): AP3D1, KCNIP2, NT5C2, CUEDC2, CNNM2

Column: Table1.xlsx-S11_regional_allgene_coloc-Ensembl
Genes (146): MRPL54, ZFR2, KCNIP2, SUFU, CBARP, ZNF554, MIDN, TIMM13, PLK5, OGA, PPRC1, TEKTIP1, IZUMO4, THOP1, INA, LZTS2, C19orf25, PCGF6, NEURL1, MADCAM1, NDUFB8, SCD, CFAP43, FZR1, MIER2, PIP5K1C, GNA11, AS3MT, STN1, SPPL2B, SBNO2, PSD, BORCS7, NFIC, AMH, GNG7, ATP5F1D, SFXN2, GPX4, CHUK, AP3D1, GAMT, MRPL43, WDR18, SLC25A28, POLR2E, TPGS1, RPS15, DPCD, PLPPR3, CWF19L1, ERLIN1, BTRC, POLL, PALM, TMEM259, TAF5, PWWP3A, LSM7, NOLC1, C2CD4C, ACTR1A, DIRAS1, COX15, ABCA7, APC2, ARMH3, PCSK4, GSTO2, SGTA, MFSD12, ZNF77, PLEKHJ1, BLOC1S2, TMPRSS9, DAZAP1, CIRBP, NCLN, SLC39A3, BTBD2, CUTC, FGF22, MOB3A, STK11, FBXW4, WBP1L, TCF3, REXO1, CDC34, PDZD7, APBA3, RNF126, SEMA4G, ZNF555, LMNB2, GSTO1, SFXN3, POLRMT, HCN2, DAPK3, CNNM2, SH3PXD2A, FSTL3, ZBTB7A, HIF1AN, PIAS4, ABHD17A, DOT1L, PDCD11, ENTPD7, NT5C2, SLC68A1, TRIM8, SCAMP4, TLE5, ATCAY, DNMBP, DOHH, MATK, EEF2, SLK, UQCR11, FBXL15, MAP2K2, NDUFS7, MKNK2, SF3A2, GBF1, SEC31B, PTBP1, MED16, CELF5, CUEDC2, SLF2, LDB1, TLE2, SHC2, ARL3, R3HDM4, BSG, MBD3, CACTIN, CSNK1G2, OAZ1, KLF16, ARID3A

Column: Table1.xlsx-S22_excitatory_distinct-Gene; Table1.xlsx-S23_excitatory_coloc_recheck-Gene
Genes (16): BCL11A, SUGCT, RYR2, POU3F3, CDK5RAP3, RMI1, PCDH7, GRIK1, CACNA2D2, PTPRK, KCNN2, RORB, RBFOX1, SCN8A, GLS, SCN1A

Column: Table1.xlsx-S24_strict_sensitivity-Gene
Genes (8): CDK5RAP3, SCN8A, AP3D1, KCNIP2, GLS, SCN1A, RYR2, RMI1

Column: Table1.xlsx-S33_Druggability-Gene
Genes (10): SCN8A, POU3F3, RMI1, KCNIP2, PCDH7, PTPRK, CDK5RAP3, AP3D1, CACNA2D2, KCNN2
